Gene lists read by software from the paper's tables and supplementary files (Rummagene). Names were converted to human gene symbols, whatever the organism studied; row order is not kept.

Genes (306): ABCA6, ADCY2, ADGRA2, ADRM1, AHSA1, AK5, ANG, APLP1, APOE, AQP1, ARB2A, ARFRP1, ARHGAP11A, ARHGDIA, ARHGDIB, ASPN, ATAD5, ATP12A, AUNIP, AURKA, AZIN1, BCKDHB, BIRC5, BLM, BORCS6, BST2, C1RL, CACNA2D3, CAMP, CAV1, CCHCR1, CCNB1, CCNB2, CD52, CD72, CDC20, CDC6, CDC7, CDCA4, CDH5, CDKN3, CENPA, CENPN, CENPU, CHCHD2, CHMP1A, CKAP5, CKS1B, CKS2, CNIH4, COIL, COL10A1, COL11A1, COL2A1, COMP, COQ2, CRISP1, CSTF2, CTDSP1, CUEDC1, CXCL13, CYBRD1, DDX39A, DDX56, DHTKD1, DIRAS3, DKK2, DLX2, DOCK1, DSC3, DSG1, DST, DTYMK, DUSP4, DUSP6, EDN2, EDRF1, EEF1B2, EIF4A3, EIF5A, EIF6, EMG1, EPRS1, ERMAP, ESD, ESRP1, EXO1, EXOSC4, F3, FADD, FASN, FCER1A, FCGBP, FIRRM, FKBP10, FKBP5, FMOD, FOS, FOXM1, FRY, FRZB, FST, FZD4, GALC, GALNT12, GAS6, GCAT, GEM, GGH, GINS2, GINS3, GLRB, GLRX2, GNAZ, GNG11, GNG12, GRB14, GRP, GTSE1, H2AX, H3C2, HIPK1, HLA-G, HMBOX1, HNRNPA2B1, HNRNPU, HOXB6, HPCAL1, HPRT1, HSD17B10, HSF1, HTR2B, IFI27, IFI44L, IGF1, IKBKB, IL1R2, INSIG1, ISG20, ISOC2, ITGBL1, JHY, JMJD4, KERA, KIF20A, KIF2C, KIF4A, KITLG, KIZ, LACTB2, LAMP1, LAMP3, LAPTM4B, LAS1L, LCK, LDLR, LETM1, LHFPL6, LMNB2, LPAR6, LRRC17, LRRC59, MAD2L1, MARK2, MAZ, MCM10, MCM2, MCM3, MED18, MFAP5, MRGBP, MRPL58, MSX2, MYO9A, NCAPH, NDUFS1, NEIL3, NEK2, NF2, NFE2, NKG7, NKRF, NR2F2, NSD2, NUDT1, NUMA1, NUP155, OGN, OLFML3, OS9, PELI2, PER1, PHLDA1, PIMREG, PIR, PKMYT1, PLSCR4, PLXDC1, POLD1, POLR2D, POU2AF1, PRIM1, PSCA, PTGS2, PUF60, RAB11B, RAC2, RBMS3, RCE1, RFC4, RIPPLY3, RNASEH2A, RNF19A, RPP38, RPS6KB2, RRM2, RRS1, RUNX1T1, RUVBL1, S100P, SBNO2, SCAPER, SCNN1B, SEMA5A, SF3B2, SFRP4, SHCBP1, SLC24A3, SLC26A3, SLC2A1, SLC39A4, SLIT2, SNAP23, SNRK, SNRPC, SNRPD3, SNX1, SORBS1, SOX17, SOX30, SP110, SPAG5, SPARCL1, SPON1, SPRY1, SPRY2, SRPRA, SS18L1, STARD13, STEAP1, STEAP4, STIL, STMN1, STOM, STRAP, SUPV3L1, SUV39H1, SUV39H2, TACO1, TAT, TFPT, TGFB3, TGFBR3, TGIF2, THBD, THOP1, THYN1, TIE1, TIMELESS, TIMM10, TK1, TLR3, TMC5, TMEM177, TMEM204, TNS2, TOMM34, TPD52L1, TPX2, TRIM24, TRIP13, TRPM2, TSEN34, TSPAN12, TTC3, TTF2, TUBG1, TYMS, UBE2C, UCKL1, UGT2B17, VTCN1, VWA5A, WARS1, WDR45B, WLS, WNT5A, WT1, XPOT, YBX2, YTHDF1, ZBTB33, ZFHX4, ZNF165, ZNF250, ZNF706
Column: gb-2010-11-2-r18-S3.csv--NCBI_gene_symbol
Caption: and Additional file 1. We were able to identify two stable signatures composed of 6**3**  Additional file 3Comma separated values (csv) file including the lists of prognostic genes selected for the subtype signatures  Click here for file

Paper: PMC2872878
